Paper: PMC6547541 (part 6 of 20)
Source: Rummagene, which extracts columns of genes from supplementary tables. Genes are given as human symbols even where the study used another organism, and not in the table's order.

Column: 13059_2019_1713_MOESM2_ESM.xlsx-PageRank_DN-Unnamed_84
Caption: regulatory changes that are invisible to current analytical approaches. Thus, we generated healthy and T**2**  MSigDB enrichments for gene sets with altered centrality. (XLSX 14300 kb)
Genes (32): MED1, TOB2, RGS2, TOP1, RAF1, SMARCD1, YAP1, NFKBIL1, SCAP, STAT1, UBAP2, MAVS, TRIM8, TNFRSF1B, TRIM11, ZBTB16, THRAP3, TRIM24, PPRC1, TRIB2, TAF6, ZFP36, XRCC6, TFE3, SMO, TIPARP, TFPT, SORBS3, SMAD6, SPRED2, MED12, NFKB2

Column: 13059_2019_1713_MOESM2_ESM.xlsx-PageRank_DN-Unnamed_85
Caption: regulatory changes that are invisible to current analytical approaches. Thus, we generated healthy and T**2**  MSigDB enrichments for gene sets with altered centrality. (XLSX 14300 kb)
Genes (31): SORBS3, TAF15, RNF40, VTN, TCF3, SPRED2, YAP1, TNIP2, BUD23, ZBTB3, TRIM62, SNAPC5, TNFRSF1B, TRIM24, TRIM38, ZNF205, PRDM16, RBM14, TICAM1, SMO, NFXL1, TRADD, MED10, MED25, SMARCB1, TOP1, STAT1, ZBTB16, MECP2, TRIM8, NFKBIL1

Column: 13059_2019_1713_MOESM2_ESM.xlsx-PageRank_DN-Unnamed_86
Caption: regulatory changes that are invisible to current analytical approaches. Thus, we generated healthy and T**2**  MSigDB enrichments for gene sets with altered centrality. (XLSX 14300 kb)
Genes (30): RNF41, TRIM24, TRIM38, YAP1, TSPAN8, SOX8, MET, XRCC6, MED1, ZNF219, U2AF2, TRIM11, PRKD2, SMYD3, SPRED2, TICAM1, STRAP, ZBTB7A, ZBED6, RBPJ, ZBTB16, TRIM62, TCF7L1, SUPT5H, NFXL1, MED12, TIPARP, NKX6-1, TNIP2, TCEA3

Column: 13059_2019_1713_MOESM2_ESM.xlsx-PageRank_DN-Unnamed_87
Caption: regulatory changes that are invisible to current analytical approaches. Thus, we generated healthy and T**2**  MSigDB enrichments for gene sets with altered centrality. (XLSX 14300 kb)
Genes (28): UBXN2A, MED10, ZBTB16, TARBP2, RTF1, TP53INP1, TADA3, TNFRSF1B, ZFP36, ZFHX3, TRIM8, SORBS3, U2AF2, MED25, PTGES2, TFAM, XRCC6, REL, SPRED2, STAT1, NOSTRIN, SUPT5H, ZNF362, NKX6-1, MICAL2, TSPAN8, YAP1, TCF7L1

Column: 13059_2019_1713_MOESM2_ESM.xlsx-PageRank_DN-Unnamed_88
Caption: regulatory changes that are invisible to current analytical approaches. Thus, we generated healthy and T**2**  MSigDB enrichments for gene sets with altered centrality. (XLSX 14300 kb)
Genes (25): TNFSF13, ZFHX3, UBAP2, MET, TICAM1, WWC1, MRTFA, RUVBL2, TRADD, TCF3, TARBP2, TFE3, STAT1, ZNF598, NOSTRIN, RTF1, ZNF710, NR2F2, ZBTB7A, BUD23, MED12, STK16, RAB27A, YAP1, VTN

Column: 13059_2019_1713_MOESM2_ESM.xlsx-PageRank_DN-Unnamed_89
Caption: regulatory changes that are invisible to current analytical approaches. Thus, we generated healthy and T**2**  MSigDB enrichments for gene sets with altered centrality. (XLSX 14300 kb)
Genes (23): RUVBL2, TICAM1, TRAF7, STK16, TOB2, SETD7, TNFRSF1B, ZNF768, NR2F2, MED15, ZFHX3, TGIF2, ZBTB16, ZBED6, MRTFB, NR2F6, WWC1, SUB1, RALY, MICAL2, XRCC6, TNIP2, THRAP3

Column: 13059_2019_1713_MOESM2_ESM.xlsx-PageRank_DN-Unnamed_90
Caption: regulatory changes that are invisible to current analytical approaches. Thus, we generated healthy and T**2**  MSigDB enrichments for gene sets with altered centrality. (XLSX 14300 kb)
Genes (23): MNAT1, MED22, YAP1, TADA3, SMAD6, ZFHX3, S1PR1, TIPARP, THRAP3, NR2F6, TRAF7, NUP85, MRTFA, ZBTB16, TRIM11, ZSCAN21, ZNF219, TNFSF13, TRIM24, RBM15B, TNFRSF1B, TP53INP1, TOP1

Column: 13059_2019_1713_MOESM2_ESM.xlsx-PageRank_DN-Unnamed_91
Caption: regulatory changes that are invisible to current analytical approaches. Thus, we generated healthy and T**2**  MSigDB enrichments for gene sets with altered centrality. (XLSX 14300 kb)
Genes (20): TAF6, TNFRSF1B, YAP1, SCAP, TARBP2, ZFP36, TRIM38, TRIM24, SMARCB1, ZBTB7A, RBX1, MED25, TRIB2, MRTFB, MPV17L2, TNFSF13, ZNF460, TNIP2, ZFHX3, OTUD7B

Column: 13059_2019_1713_MOESM2_ESM.xlsx-PageRank_DN-Unnamed_92
Caption: regulatory changes that are invisible to current analytical approaches. Thus, we generated healthy and T**2**  MSigDB enrichments for gene sets with altered centrality. (XLSX 14300 kb)
Genes (20): SIX3, XRCC6, ZNF444, ZNF664, ZNF205, TOB2, MNAT1, TP53INP1, MED31, ZFHX3, TCF19, SMYD3, ZBTB16, REL, VTN, TRIM62, OVOL1, THRAP3, TRADD, MTA2

Column: 13059_2019_1713_MOESM2_ESM.xlsx-PageRank_DN-Unnamed_93
Caption: regulatory changes that are invisible to current analytical approaches. Thus, we generated healthy and T**2**  MSigDB enrichments for gene sets with altered centrality. (XLSX 14300 kb)
Genes (19): TICAM1, MYBL2, RHOG, TRAF7, TRADD, YAP1, PARP10, WWC1, TRIB2, ZNF664, TRIM8, ZNF219, TCF3, SORBS3, MEGF8, MPV17L2, SLC9A1, ZNF676, ZNF205

Column: 13059_2019_1713_MOESM2_ESM.xlsx-PageRank_DN-Unnamed_94
Caption: regulatory changes that are invisible to current analytical approaches. Thus, we generated healthy and T**2**  MSigDB enrichments for gene sets with altered centrality. (XLSX 14300 kb)
Genes (20): ZNF710, ZBTB16, MET, PATZ1, RNF40, ZNF460, TRIM8, SMAD1, VTN, TRAF7, ZNF420, TIPARP, SPRED2, TCF7L1, MYC, MTA2, TRIB2, ZNF837, U2AF2, ZBED6

Column: 13059_2019_1713_MOESM2_ESM.xlsx-PageRank_DN-Unnamed_95
Caption: regulatory changes that are invisible to current analytical approaches. Thus, we generated healthy and T**2**  MSigDB enrichments for gene sets with altered centrality. (XLSX 14300 kb)
Genes (15): TEAD4, PAWR, WWC1, MICAL2, STRAP, TRIM38, ZBTB16, NCOA2, USP16, SMARCA2, MYBBP1A, RNF41, TNFRSF1B, ZSCAN21, ZNF513

Column: 13059_2019_1713_MOESM2_ESM.xlsx-PageRank_DN-Unnamed_96
Caption: regulatory changes that are invisible to current analytical approaches. Thus, we generated healthy and T**2**  MSigDB enrichments for gene sets with altered centrality. (XLSX 14300 kb)
Genes (14): TNFSF13, ZBTB22, ZBTB7A, MYBL2, TRIM62, VTN, MRTFA, SCRT2, NFE2L3, TADA3, TFAM, PBX1, ZNF664, SMARCB1

Column: 13059_2019_1713_MOESM2_ESM.xlsx-PageRank_DN-Unnamed_97
Caption: regulatory changes that are invisible to current analytical approaches. Thus, we generated healthy and T**2**  MSigDB enrichments for gene sets with altered centrality. (XLSX 14300 kb)
Genes (14): ZFHX3, TRIM8, PIM1, SMO, MYC, TARBP2, ZBTB26, WWC1, NFIA, ZNF676, MRTFB, TFE3, SCYL1, TNIP2

Column: 13059_2019_1713_MOESM2_ESM.xlsx-PageRank_DN-Unnamed_98
Caption: regulatory changes that are invisible to current analytical approaches. Thus, we generated healthy and T**2**  MSigDB enrichments for gene sets with altered centrality. (XLSX 14300 kb)
Genes (15): ZNF837, PKIG, NCOA2, TICAM1, VTN, SF3B4, ZNF362, PINK1, SMYD3, ZFP36, ZNF205, TGIF2, TP53INP1, MNAT1, NFKB2

Column: 13059_2019_1713_MOESM2_ESM.xlsx-PageRank_DN-Unnamed_99
Caption: regulatory changes that are invisible to current analytical approaches. Thus, we generated healthy and T**2**  MSigDB enrichments for gene sets with altered centrality. (XLSX 14300 kb)
Genes (14): MNT, TNFRSF1B, PLA2G10, ZSCAN21, PIWIL2, ZNF524, NFKBIB, SIRT6, TRADD, WWC1, ZNF213, SOX8, ZBED6, NFE2L3

Column: 13059_2019_1713_MOESM2_ESM.xlsx-PageRank_DN-Unnamed_100
Caption: regulatory changes that are invisible to current analytical approaches. Thus, we generated healthy and T**2**  MSigDB enrichments for gene sets with altered centrality. (XLSX 14300 kb)
Genes (13): SMAD6, ZBTB16, TRAF7, ZNF215, TRIM24, ZNF710, NFIA, PIWIL4, NFYC, PRDM16, YAP1, MNX1, STAT1

Column: 13059_2019_1713_MOESM2_ESM.xlsx-PageRank_DN-Unnamed_101
Caption: regulatory changes that are invisible to current analytical approaches. Thus, we generated healthy and T**2**  MSigDB enrichments for gene sets with altered centrality. (XLSX 14300 kb)
Genes (13): TRIB2, ZNF219, PROX1, ZNF205, STK16, TRIM38, NFKB2, MTA2, ZBTB7A, NKX6-1, SMARCA2, ZNF775, PKIG

Column: 13059_2019_1713_MOESM2_ESM.xlsx-PageRank_DN-Unnamed_102
Caption: regulatory changes that are invisible to current analytical approaches. Thus, we generated healthy and T**2**  MSigDB enrichments for gene sets with altered centrality. (XLSX 14300 kb)
Genes (11): UBXN2A, PLA2G10, ZFHX3, NME2, SMO, MYBL2, TRIM62, RBM15B, SUB1, NFKBIB, ZNF460

Column: 13059_2019_1713_MOESM2_ESM.xlsx-PageRank_DN-Unnamed_103
Caption: regulatory changes that are invisible to current analytical approaches. Thus, we generated healthy and T**2**  MSigDB enrichments for gene sets with altered centrality. (XLSX 14300 kb)
Genes (11): POLR2H, TRIM8, SUPT5H, MYC, NFYC, NOS1, RBPJ, ZNF664, VTN, SPRED2, ZNF205

Column: 13059_2019_1713_MOESM2_ESM.xlsx-PageRank_DN-Unnamed_104
Caption: regulatory changes that are invisible to current analytical approaches. Thus, we generated healthy and T**2**  MSigDB enrichments for gene sets with altered centrality. (XLSX 14300 kb)
Genes (11): SSB, ZNF676, WWC1, TCF3, NCOA2, NPAS2, POM121, ZNF213, NKX6-1, YAP1, REL

Column: 13059_2019_1713_MOESM2_ESM.xlsx-PageRank_DN-Unnamed_105
Caption: regulatory changes that are invisible to current analytical approaches. Thus, we generated healthy and T**2**  MSigDB enrichments for gene sets with altered centrality. (XLSX 14300 kb)
Genes (9): NME2, TADA3, TET2, NEDD4L, ZNF215, ZNF837, NPNT, RLIM, PRDM16

Column: 13059_2019_1713_MOESM2_ESM.xlsx-PageRank_DN-Unnamed_106
Caption: regulatory changes that are invisible to current analytical approaches. Thus, we generated healthy and T**2**  MSigDB enrichments for gene sets with altered centrality. (XLSX 14300 kb)
Genes (9): TAF11, TFAM, ZSCAN21, RNF40, NOS1, NFE2L3, NR2F2, PROX1, ZNF219

Column: 13059_2019_1713_MOESM2_ESM.xlsx-PageRank_DN-Unnamed_107
Caption: regulatory changes that are invisible to current analytical approaches. Thus, we generated healthy and T**2**  MSigDB enrichments for gene sets with altered centrality. (XLSX 14300 kb)
Genes (8): PTPN22, RTF1, NFIA, NPAS2, TAF15, ZNF311, NR5A2, TFE3

Column: 13059_2019_1713_MOESM2_ESM.xlsx-PageRank_DN-Unnamed_108
Caption: regulatory changes that are invisible to current analytical approaches. Thus, we generated healthy and T**2**  MSigDB enrichments for gene sets with altered centrality. (XLSX 14300 kb)
Genes (8): NPNT, SALL2, THRAP3, TAF6, RBM15B, ZNF420, NFKB2, NUP85

Column: 13059_2019_1713_MOESM2_ESM.xlsx-PageRank_DN-Unnamed_109
Caption: regulatory changes that are invisible to current analytical approaches. Thus, we generated healthy and T**2**  MSigDB enrichments for gene sets with altered centrality. (XLSX 14300 kb)
Genes (8): TAF8, ZNF444, RBPJ, SATB1, TNIP2, NFXL1, NR2F2, ONECUT1

Column: 13059_2019_1713_MOESM2_ESM.xlsx-PageRank_DN-Unnamed_110
Caption: regulatory changes that are invisible to current analytical approaches. Thus, we generated healthy and T**2**  MSigDB enrichments for gene sets with altered centrality. (XLSX 14300 kb)
Genes (8): OTX1, TCEA3, USP16, ZNF611, NR5A2, REL, SCRT1, NFYC

Column: 13059_2019_1713_MOESM2_ESM.xlsx-PageRank_DN-Unnamed_111
Caption: regulatory changes that are invisible to current analytical approaches. Thus, we generated healthy and T**2**  MSigDB enrichments for gene sets with altered centrality. (XLSX 14300 kb)
Genes (8): TET2, SCRT2, P2RY1, NKX6-1, RLIM, ZNF629, NUP85, WDR5

Column: 13059_2019_1713_MOESM2_ESM.xlsx-PageRank_DN-Unnamed_112
Caption: regulatory changes that are invisible to current analytical approaches. Thus, we generated healthy and T**2**  MSigDB enrichments for gene sets with altered centrality. (XLSX 14300 kb)
Genes (8): SFPQ, RNF40, XRCC6, ONECUT1, NME2, ZNF655, TFE3, PATZ1

Column: 13059_2019_1713_MOESM2_ESM.xlsx-PageRank_DN-Unnamed_113
Caption: regulatory changes that are invisible to current analytical approaches. Thus, we generated healthy and T**2**  MSigDB enrichments for gene sets with altered centrality. (XLSX 14300 kb)
Genes (8): ZNF837, TNIP2, OTX1, YAP1, RTF1, SIRT6, PAWR, NOS1

Column: 13059_2019_1713_MOESM2_ESM.xlsx-PageRank_DN-Unnamed_114
Caption: regulatory changes that are invisible to current analytical approaches. Thus, we generated healthy and T**2**  MSigDB enrichments for gene sets with altered centrality. (XLSX 14300 kb)
Genes (8): TOB2, SIRT7, P2RY1, NPAS2, PBX1, SALL2, ZSCAN21, ZMIZ2

Column: 13059_2019_1713_MOESM2_ESM.xlsx-PageRank_DN-Unnamed_115
Caption: regulatory changes that are invisible to current analytical approaches. Thus, we generated healthy and T**2**  MSigDB enrichments for gene sets with altered centrality. (XLSX 14300 kb)
Genes (7): TOP1, PATZ1, PCK1, NPNT, ZSCAN21, SATB1, SIX3

Column: 13059_2019_1713_MOESM2_ESM.xlsx-PageRank_DN-Unnamed_116
Caption: regulatory changes that are invisible to current analytical approaches. Thus, we generated healthy and T**2**  MSigDB enrichments for gene sets with altered centrality. (XLSX 14300 kb)
Genes (6): SCRT1, NR2F2, TRIB2, SMAD1, PINK1, PBX1

Column: 13059_2019_1713_MOESM2_ESM.xlsx-PageRank_DN-Unnamed_117
Caption: regulatory changes that are invisible to current analytical approaches. Thus, we generated healthy and T**2**  MSigDB enrichments for gene sets with altered centrality. (XLSX 14300 kb)
Genes (6): SCRT2, NR2F6, TRIM24, PCK1, PIWIL2, SMARCA2

Column: 13059_2019_1713_MOESM2_ESM.xlsx-PageRank_DN-Unnamed_118
Caption: regulatory changes that are invisible to current analytical approaches. Thus, we generated healthy and T**2**  MSigDB enrichments for gene sets with altered centrality. (XLSX 14300 kb)
Genes (6): SFPQ, TRIM62, NR5A2, PLA2G1B, SMO, PINK1

Column: 13059_2019_1713_MOESM2_ESM.xlsx-PageRank_DN-Unnamed_119
Caption: regulatory changes that are invisible to current analytical approaches. Thus, we generated healthy and T**2**  MSigDB enrichments for gene sets with altered centrality. (XLSX 14300 kb)
Genes (6): TRIM8, PIWIL2, POLDIP3, SORBS3, SIRT6, ONECUT1

Column: 13059_2019_1713_MOESM2_ESM.xlsx-PageRank_DN-Unnamed_120
Caption: regulatory changes that are invisible to current analytical approaches. Thus, we generated healthy and T**2**  MSigDB enrichments for gene sets with altered centrality. (XLSX 14300 kb)
Genes (6): TSKU, OTUD7B, POLR2H, SIRT7, PLA2G1B, SOX8

Column: 13059_2019_1713_MOESM2_ESM.xlsx-PageRank_DN-Unnamed_121
Caption: regulatory changes that are invisible to current analytical approaches. Thus, we generated healthy and T**2**  MSigDB enrichments for gene sets with altered centrality. (XLSX 14300 kb)
Genes (6): USP21, OTX1, PPRC1, POLDIP3, SIX3, SRSF9

Column: 13059_2019_1713_MOESM2_ESM.xlsx-PageRank_DN-Unnamed_122
Caption: regulatory changes that are invisible to current analytical approaches. Thus, we generated healthy and T**2**  MSigDB enrichments for gene sets with altered centrality. (XLSX 14300 kb)
Genes (6): POLR2H, SMAD1, OVOL1, PRDM16, STAT1, WWC1

Column: 13059_2019_1713_MOESM2_ESM.xlsx-PageRank_DN-Unnamed_123
Caption: regulatory changes that are invisible to current analytical approaches. Thus, we generated healthy and T**2**  MSigDB enrichments for gene sets with altered centrality. (XLSX 14300 kb)
Genes (6): SMARCA2, STRAP, XRCC6, PPRC1, PRKD2, P2RY1

Column: 13059_2019_1713_MOESM2_ESM.xlsx-PageRank_DN-Unnamed_124
Caption: regulatory changes that are invisible to current analytical approaches. Thus, we generated healthy and T**2**  MSigDB enrichments for gene sets with altered centrality. (XLSX 14300 kb)
Genes (6): ZBTB22, SUPT5H, SMO, PRKDC, PATZ1, PRDM16

Column: 13059_2019_1713_MOESM2_ESM.xlsx-PageRank_DN-Unnamed_125
Caption: regulatory changes that are invisible to current analytical approaches. Thus, we generated healthy and T**2**  MSigDB enrichments for gene sets with altered centrality. (XLSX 14300 kb)
Genes (6): PRKD2, TARBP2, ZBTB3, SORBS3, PAWR, PROX1

Column: 13059_2019_1713_MOESM2_ESM.xlsx-PageRank_DN-Unnamed_126
Caption: regulatory changes that are invisible to current analytical approaches. Thus, we generated healthy and T**2**  MSigDB enrichments for gene sets with altered centrality. (XLSX 14300 kb)
Genes (6): ZBTB7A, TBL1Y, PRKDC, PBX1, SOX8, PTGES2

Column: 13059_2019_1713_MOESM2_ESM.xlsx-PageRank_DN-Unnamed_127
Caption: regulatory changes that are invisible to current analytical approaches. Thus, we generated healthy and T**2**  MSigDB enrichments for gene sets with altered centrality. (XLSX 14300 kb)
Genes (6): TCF3, PCK1, PROX1, ZFP36, SRSF9, PTK2B

Column: 13059_2019_1713_MOESM2_ESM.xlsx-PageRank_DN-Unnamed_128
Caption: regulatory changes that are invisible to current analytical approaches. Thus, we generated healthy and T**2**  MSigDB enrichments for gene sets with altered centrality. (XLSX 14300 kb)
Genes (6): PKIG, TGIF2, STAT1, RAB27A, ZNF362, PTGES2

Column: 13059_2019_1713_MOESM2_ESM.xlsx-PageRank_DN-Unnamed_129
Caption: regulatory changes that are invisible to current analytical approaches. Thus, we generated healthy and T**2**  MSigDB enrichments for gene sets with altered centrality. (XLSX 14300 kb)
Genes (6): TRIM11, ZNF513, STRAP, RAF1, PLA2G1B, PTK2B

Column: 13059_2019_1713_MOESM2_ESM.xlsx-PageRank_DN-Unnamed_130
Caption: regulatory changes that are invisible to current analytical approaches. Thus, we generated healthy and T**2**  MSigDB enrichments for gene sets with altered centrality. (XLSX 14300 kb)
Genes (6): TRIM24, RBM14, SUPT5H, ZNF524, PTPN22, PPRC1

Column: 13059_2019_1713_MOESM2_ESM.xlsx-PageRank_DN-Unnamed_131
Caption: regulatory changes that are invisible to current analytical approaches. Thus, we generated healthy and T**2**  MSigDB enrichments for gene sets with altered centrality. (XLSX 14300 kb)
Genes (6): ZNF710, TRIM62, RBPJ, RAB27A, TARBP2, PRDM16

Column: 13059_2019_1713_MOESM2_ESM.xlsx-PageRank_DN-Unnamed_132
Caption: regulatory changes that are invisible to current analytical approaches. Thus, we generated healthy and T**2**  MSigDB enrichments for gene sets with altered centrality. (XLSX 14300 kb)
Genes (6): RAF1, REL, TRIM8, PRKD2, TCF3, ZSCAN21

Column: 13059_2019_1713_MOESM2_ESM.xlsx-PageRank_DN-Unnamed_133
Caption: regulatory changes that are invisible to current analytical approaches. Thus, we generated healthy and T**2**  MSigDB enrichments for gene sets with altered centrality. (XLSX 14300 kb)
Genes (5): U2AF2, RBM14, RHOG, TGIF2, PRKDC

Column: 13059_2019_1713_MOESM2_ESM.xlsx-PageRank_DN-Unnamed_134
Caption: regulatory changes that are invisible to current analytical approaches. Thus, we generated healthy and T**2**  MSigDB enrichments for gene sets with altered centrality. (XLSX 14300 kb)
Genes (5): PROX1, TIPARP, RBPJ, RNF25, WWC1

Column: 13059_2019_1713_MOESM2_ESM.xlsx-PageRank_DN-Unnamed_135
Caption: regulatory changes that are invisible to current analytical approaches. Thus, we generated healthy and T**2**  MSigDB enrichments for gene sets with altered centrality. (XLSX 14300 kb)
Genes (5): TRIM11, RNF41, RAF1, REL, XRCC6

Column: 13059_2019_1713_MOESM2_ESM.xlsx-PageRank_DN-Unnamed_136
Caption: regulatory changes that are invisible to current analytical approaches. Thus, we generated healthy and T**2**  MSigDB enrichments for gene sets with altered centrality. (XLSX 14300 kb)
Genes (5): TRIM24, RBM14, YAP1, RHOG, RPS6KB2

Column: 13059_2019_1713_MOESM2_ESM.xlsx-PageRank_DN-Unnamed_137
Caption: regulatory changes that are invisible to current analytical approaches. Thus, we generated healthy and T**2**  MSigDB enrichments for gene sets with altered centrality. (XLSX 14300 kb)
Genes (5): RTF1, ZBED6, RBPJ, TRIM62, RNF25

Column: 13059_2019_1713_MOESM2_ESM.xlsx-PageRank_DN-Unnamed_138
Caption: regulatory changes that are invisible to current analytical approaches. Thus, we generated healthy and T**2**  MSigDB enrichments for gene sets with altered centrality. (XLSX 14300 kb)
Genes (5): RBX1, RUVBL2, TRIM8, ZBTB16, RNF41

Column: 13059_2019_1713_MOESM2_ESM.xlsx-PageRank_DN-Unnamed_139
Caption: regulatory changes that are invisible to current analytical approaches. Thus, we generated healthy and T**2**  MSigDB enrichments for gene sets with altered centrality. (XLSX 14300 kb)
Genes (5): REL, RPS6KB2, ZBTB7A, S1PR1, U2AF2

Column: 13059_2019_1713_MOESM2_ESM.xlsx-PageRank_DN-Unnamed_140
Caption: regulatory changes that are invisible to current analytical approaches. Thus, we generated healthy and T**2**  MSigDB enrichments for gene sets with altered centrality. (XLSX 14300 kb)
Genes (5): RLIM, WWC1, ZFHX3, SAV1, RTF1

Column: 13059_2019_1713_MOESM2_ESM.xlsx-PageRank_DN-Unnamed_141
Caption: regulatory changes that are invisible to current analytical approaches. Thus, we generated healthy and T**2**  MSigDB enrichments for gene sets with altered centrality. (XLSX 14300 kb)
Genes (5): XRCC6, RUVBL2, ZFP36, RTF1, SCAP

Column: 13059_2019_1713_MOESM2_ESM.xlsx-PageRank_DN-Unnamed_142
Caption: regulatory changes that are invisible to current analytical approaches. Thus, we generated healthy and T**2**  MSigDB enrichments for gene sets with altered centrality. (XLSX 14300 kb)
Genes (5): SETD7, ZBED6, ZNF205, RUVBL2, S1PR1

Column: 13059_2019_1713_MOESM2_ESM.xlsx-PageRank_DN-Unnamed_143
Caption: regulatory changes that are invisible to current analytical approaches. Thus, we generated healthy and T**2**  MSigDB enrichments for gene sets with altered centrality. (XLSX 14300 kb)
Genes (5): ZBTB16, SAV1, ZNF219, S1PR1, SIRT7

Column: 13059_2019_1713_MOESM2_ESM.xlsx-Eig_UP-Unnamed_9
Caption: regulatory changes that are invisible to current analytical approaches. Thus, we generated healthy and T**2**  MSigDB enrichments for gene sets with altered centrality. (XLSX 14300 kb)
Genes (168): BIK, PPP1R14B, DAB2IP, PF4, NIPAL1, CBX2, RGS11, AMOTL2, FRMD3, RGS3, PIGR, PADI3, ZNF90, PRSS21, GATM, ANKRD9, DDX25, FZD8, MEIS3, CELF6, IER2, TXN, TCN1, CASP10, CLDN4, PTPRN, MYT1, TRIOBP, HLA-DRA, VEPH1, TMEM139, CAMK2B, HLA-DPA1, POU2F3, DBNDD1, MYT1L, MUC20, CITED4, RIPPLY2, RHBDF1, SULT1C4, RRAS, RCC2, CELF3, PRSS22, CNTN1, HLA-DOA, DUSP1, LGALS9, STAP2, PROM2, PSME1, MTFP1, DNM1, PSD, SLC47A1, TMC6, HLA-DRB1, SLC38A3, NCK2, GPR108, TMSB4X, KRT8, RIMBP2, RASSF9, UGT2B17, GRB7, LRRC8E, NIBAN2, SPTBN4, NKX2-2, CD74, ANKH, SYT7, NFASC, GNAO1, TUBB4A, SBK1, PSORS1C1, SHMT1, ADORA2B, GMNN, ACSL5, RHBDL2, EFNA1, UGT2B15, CYP2C18, TMPRSS3, ZFP36L2, ENPP2, ALDH16A1, FGD2, KCNJ16, RALY, C21orf58, MESP2, NR6A1, CACNA1A, DCTPP1, SFRP5, WFS1, SIGIRR, WDR72, SPATA12, FAHD1, CELF4, HSPG2, NEUROD1, RGMA, IFITM3, RUNDC3A, HAGHL, LPCAT2, TSPYL2, ACSF2, SRF, ABHD11, CTSH, LIN7B, TRIM6, GSTP1, SV2A, EPS8L3, B4GALT1, CLDN14, DEFB1, UNC13A, DNM2, GSTK1, KCNMA1, TMEM63A, RAB26, ARHGAP8, EPHB6, OSGIN1, IFIT2, GALNT4, KCNQ4, CCL20, ZBTB42, GCOM1, PYCARD, CHAF1B, MGAT4B, BCAS1, NOVA1, HLA-DMB, TESC, SPNS2, TCEAL2, SCNN1A, SYP, C6, ARHGAP27, HLA-DQB1, BSN, TAX1BP3, EDN2, ALDH3B2, LARP1, HLA-DRB5, DUSP26, VWC2L, SSH3, SCHIP1, CIITA, RILP, AP3B2

Column: 13059_2019_1713_MOESM2_ESM.xlsx-Eig_UP-Unnamed_10
Caption: regulatory changes that are invisible to current analytical approaches. Thus, we generated healthy and T**2**  MSigDB enrichments for gene sets with altered centrality. (XLSX 14300 kb)
Genes (168): POU2F3, CLDN14, PTPRN, MUC20, BCAS1, UGT2B17, ANKRD9, SBK1, EPS8L3, FZD8, PF4, AP3B2, HLA-DQB1, GRB7, GSTP1, B4GALT1, SRF, ZNF90, PADI3, RIPPLY2, HAGHL, SPNS2, GCOM1, RGS11, GNAO1, IER2, TSPYL2, NEUROD1, ACSF2, GPR108, NCK2, KCNJ16, HLA-DOA, RIMBP2, SPATA12, TRIOBP, ZFP36L2, TUBB4A, PYCARD, DUSP26, SYT7, TCN1, ALDH16A1, RUNDC3A, NIBAN2, MEIS3, RGS3, KCNMA1, VWC2L, IFIT2, TMEM63A, RRAS, CELF3, CNTN1, BSN, ADORA2B, AMOTL2, SV2A, ACSL5, CYP2C18, EDN2, ANKH, MTFP1, PIGR, NFASC, MYT1L, SPTBN4, HLA-DRB1, RCC2, KRT8, CIITA, GALNT4, RILP, CCL20, SIGIRR, GATM, MGAT4B, CLDN4, RHBDF1, CBX2, RASSF9, MESP2, DUSP1, DNM2, PSORS1C1, FGD2, LARP1, TMC6, CAMK2B, SULT1C4, NOVA1, DEFB1, TRIM6, VEPH1, LRRC8E, RGMA, OSGIN1, WFS1, HSPG2, RAB26, TESC, PRSS21, CD74, NKX2-2, TCEAL2, RHBDL2, PSME1, DCTPP1, DDX25, CELF6, PROM2, KCNQ4, SHMT1, SCHIP1, DAB2IP, SFRP5, UNC13A, DBNDD1, C6, SSH3, ARHGAP8, PPP1R14B, LGALS9, HLA-DRB5, CACNA1A, LPCAT2, TMPRSS3, NR6A1, TMSB4X, STAP2, PRSS22, SLC47A1, C21orf58, CELF4, ENPP2, CHAF1B, ALDH3B2, HLA-DQA2, GMNN, PSD, WDR72, SLC38A3, CTSH, NIPAL1, UGT2B15, SCNN1A, GSTK1, ARHGAP27, ZBTB42, HLA-DPA1, MYT1, CASP10, LIN7B, TMEM139, SYP, EPHB6, EFNA1, FAHD1, RALY, HLA-DMB, HLA-DRA, TAX1BP3, IFITM3, CITED4, TXN, DNM1, FRMD3, BIK

Column: 13059_2019_1713_MOESM2_ESM.xlsx-Eig_UP-Unnamed_11
Caption: regulatory changes that are invisible to current analytical approaches. Thus, we generated healthy and T**2**  MSigDB enrichments for gene sets with altered centrality. (XLSX 14300 kb)
Genes (163): TRIM6, CELF3, NEUROD1, POU2F3, HLA-DQB1, DEFB1, FRMD3, ANKRD9, SCNN1A, PTPRN, HLA-DRB1, GPR108, STAP2, LPCAT2, CITED4, FZD8, B4GALT1, DAB2IP, WFS1, ZNF774, LIN7B, LRRC8E, TXN, DUSP1, RHBDL2, IFITM3, ARHGAP8, PSORS1C1, ENPP2, KCNMA1, MESP2, NOVA1, HLA-DMB, TMPRSS3, PRSS22, SBK1, HAGHL, MGAT4B, GCOM1, SRF, HLA-DOA, TCEAL2, MYT1L, CD74, NFASC, IFIT2, ALDH3B2, FAHD1, CCL20, MTFP1, TCN1, SULT1C4, KCNQ4, DUSP26, CACNA1A, RUNDC3A, PF4, LGALS9, CASP10, BSN, EDN2, IER2, SCHIP1, WDR72, ZNF90, CLDN14, SPATA12, NCK2, SYT7, GSTP1, CBX2, SYP, BIK, KRT8, DDX25, NKX2-2, PROM2, KCNJ16, NIPAL1, TRIOBP, GRB7, GSTK1, RILP, GNAO1, RALY, RIMBP2, BCAS1, SFRP5, SHMT1, ZFP36L2, TUBB4A, CYP2C18, TESC, ZBTB42, OSGIN1, C6, GALNT4, HLA-DRB5, VEPH1, RASSF9, EFNA1, GMNN, TSPYL2, ANKH, PIGR, TMEM139, CLDN4, RGMA, RCC2, NIBAN2, CIITA, SPTBN4, EPHB6, UGT2B17, PYCARD, DNM2, LARP1, CAMK2B, PADI3, GATM, NR6A1, RAB26, CTSH, DBNDD1, ARHGAP27, PRSS21, HLA-DRA, TMEM63A, MUC20, CELF4, DNM1, SSH3, VWC2L, TAX1BP3, RGS11, DCTPP1, CELF6, SIGIRR, SPNS2, PSD, MEIS3, HLA-DQA2, RGS3, SLC38A3, ACSL5, TMC6, HSPG2, RHBDF1, PPP1R14B, EPS8L3, CHAF1B, PSME1, RIPPLY2, MYT1, UGT2B15, CNTN1, UNC13A, SLC47A1, TMSB4X, RRAS, HLA-DPA1, SV2A, FGD2

Column: 13059_2019_1713_MOESM2_ESM.xlsx-Eig_UP-Unnamed_12
Caption: regulatory changes that are invisible to current analytical approaches. Thus, we generated healthy and T**2**  MSigDB enrichments for gene sets with altered centrality. (XLSX 14300 kb)
Genes (152): DUSP1, KCNMA1, RCC2, PF4, TMEM139, NFASC, CNTN1, IFIT2, CELF4, SYT7, PROM2, HAGHL, MEIS3, CELF6, BIK, LRRC8E, ZFP36L2, SCHIP1, GALNT4, LIN7B, DNM2, GATM, EPS8L3, TUBB4A, SLC47A1, FAHD1, POU2F3, PYCARD, FZD8, MESP2, SSH3, IER2, SHMT1, DEFB1, DAB2IP, CIITA, GSTK1, TRIM6, TMSB4X, EDN2, GRB7, MTFP1, WFS1, PRSS22, SBK1, RAB26, VWC2L, PIGR, MGAT4B, RUNDC3A, VEPH1, TRIOBP, SRF, HSPG2, NCK2, RILP, SLC38A3, TMEM63A, TXN, LGALS9, BCAS1, HLA-DRA, DBNDD1, KCNQ4, SPNS2, FGD2, CAMK2B, HLA-DRB1, RHBDF1, HLA-DQB1, RRAS, RALY, FRMD3, C6, ENPP2, WDR72, CELF3, CITED4, RIMBP2, CCL20, TCEAL2, PADI3, RIPPLY2, CTSH, NIBAN2, IFITM3, GMNN, MUC20, ZNF774, GCOM1, DDX25, PPP1R14B, RGS11, SFRP5, UNC13A, RGS3, GNAO1, EPHB6, CHAF1B, NR6A1, DNM1, GPR108, OSGIN1, CACNA1A, GSTP1, SCNN1A, TAX1BP3, RGMA, TMPRSS3, SIGIRR, STAP2, PSD, LPCAT2, LARP1, CASP10, DCTPP1, KRT8, SPTBN4, CLDN14, HLA-DQA2, HLA-DPA1, ZBTB42, TESC, PSME1, NKX2-2, DUSP26, NOVA1, SV2A, RHBDL2, SPATA12, MYT1L, B4GALT1, PTPRN, HLA-DMB, TSPYL2, HLA-DRB5, KCNJ16, PRSS21, EFNA1, CD74, RASSF9, CYP2C18, HLA-DOA, NEUROD1, TMC6, MYT1, PSORS1C1, UGT2B15, SYP, UGT2B17, CLDN4, NIPAL1

Column: 13059_2019_1713_MOESM2_ESM.xlsx-Eig_UP-Unnamed_13
Caption: regulatory changes that are invisible to current analytical approaches. Thus, we generated healthy and T**2**  MSigDB enrichments for gene sets with altered centrality. (XLSX 14300 kb)
Genes (149): C6, RUNDC3A, HSPG2, HAGHL, GMNN, PSD, FRMD3, CCL20, KCNQ4, STAP2, MYT1, MTFP1, EDN2, CITED4, SCHIP1, NR6A1, CACNA1A, TRIOBP, CLDN4, SRF, OSGIN1, PADI3, DCTPP1, RHBDL2, DEFB1, VWC2L, CLDN14, TAX1BP3, LARP1, RGS11, RHBDF1, GALNT4, RGMA, LRRC8E, UGT2B17, POU2F3, SBK1, TMC6, NCK2, SIGIRR, FGD2, RASSF9, FZD8, HLA-DRB1, HLA-DQA2, PRSS21, DUSP1, DNM1, ZBTB42, EPS8L3, RAB26, NEUROD1, SLC38A3, PSME1, DUSP26, SFRP5, LIN7B, KCNMA1, LGALS9, HLA-DOA, GNAO1, TESC, TMEM63A, SPTBN4, MESP2, SPNS2, NOVA1, PRSS22, CELF6, KRT8, RRAS, RGS3, CAMK2B, UGT2B15, TCN1, PYCARD, ZFP36L2, CELF3, SYT7, SHMT1, HLA-DPA1, MUC20, GATM, NIBAN2, CD74, ENPP2, CASP10, GRB7, HLA-DRB5, CYP2C18, TRIM6, C21orf58, SLC47A1, WDR72, MYT1L, DNM2, NFASC, TSPYL2, IFITM3, LPCAT2, KCNJ16, HLA-DMB, HLA-DRA, CHAF1B, PROM2, BIK, CTSH, MEIS3, SCNN1A, RCC2, UNC13A, DBNDD1, SPATA12, ZNF90, DDX25, VEPH1, NIPAL1, PSORS1C1, IER2, TUBB4A, TXN, SSH3, TMSB4X, TMEM139, EPHB6, IFIT2, TCEAL2, WFS1, RILP, PF4, SYP, DAB2IP, PTPRN, MGAT4B, PIGR, RALY, GSTK1, SV2A, CELF4, SULT1C4, CIITA, HLA-DQB1, TMPRSS3, GSTP1, PPP1R14B, GCOM1, EFNA1, NKX2-2, CNTN1
